Gene lists read by software from the paper's tables and supplementary files (Rummagene). Names were converted to human gene symbols, whatever the organism studied; row order is not kept.

Genes (569): AAAS, ABCB9, ABCC4, ABHD11, ABR, ABTB1, ACIN1, ACOT13, ACOX1, ACTR6, ACY1, ADAM8, AFG2B, AGGF1, AGL, AGPAT2, AIM2, AKNA, AKT1S1, ALG1, ALG6, ALKBH7, ALOX5, ANKRD16, ANKRD49, ANTXR2, ANXA11, ANXA3, AP4S1, APTX, ARHGAP25, ARL8B, ARPC1A, ARRB1, ARRB2, ARRDC2, ASB2, ASCC1, ATF6B, ATG5, ATP2B1, ATP6V0B, ATP6V0D1, ATP6V1A, B3GNT8, BANK1, BATF, BCL7B, BFAR, BHLHE40, BID, BLCAP, BLTP3B, BMP2K, BNIP3L, BRD9, BRPF1, BSCL2, BTD, BTG1, BTNL9, CAP1, CAPN7, CARS2, CASP3, CASS4, CAST, CBL, CBLL1, CCDC32, CCDC86, CCDC88B, CCL3, CCNDBP1, CCNJ, CCNL1, CD300LB, CD300LF, CD3G, CD68, CD72, CD74, CD9, CDK10, CDYL, CELA1, CENATAC, CEP120, CEP43, CERK, CFP, CHN2, CIRBP, CISD2, CISD3, CIZ1, CLEC5A, CLK4, CLN5, CNOT7, CNPY4, CNR2, COL9A3, COMMD6, COMTD1, CPAP, CPT1C, CRIP1, CRYZL1, CSF1R, CSRNP1, CST3, CTSW, CUTC, CXCR5, CXXC1, CYB561D2, CYB5R4, CYTH4, CYTIP, DCAF15, DCK, DDB2, DDX20, DDX28, DDX41, DGUOK, DHCR7, DHRS1, DHRS11, DHRS3, DHX16, DIPK1B, DNAJB4, DNAJC14, DNAJC24, DNAJC5, DNASE1L1, DOK1, DOK3, DPP9, DPY19L1, DTWD1, DUSP1, DUSP6, DYNC2I2, DYNLT2B, DYRK3, EAPP, EBAG9, EEF2K, EGR1, EHBP1L1, EHD1, ERGIC2, ESPL1, ESR1, ESYT2, EVI2A, EXOC7, F10, F13A1, FAM110A, FAM43A, FBXL3, FBXO11, FBXW7, FHIP2B, FHOD1, FKBP2, FKBPL, FLT3LG, FNIP1, FNIP2, FOXRED1, FOXRED2, FRMD4A, FTSJ3, FUCA1, FURIN, FYB1, FYRD1, G2E3, GAS2L3, GCNT1, GDA, GDAP2, GGH, GIMAP1, GIMAP5, GNA15, GNGT2, GNS, GPD2, GPR160, GPR171, GPR34, GPS2, GPSM3, GRAMD1A, GTF2A1, HAUS8, HAVCR2, HCK, HDDC2, HGFAC, HK3, IDI1, IER3, IER5, IFI35, IFNAR2, IFT122, IFT20, IKBIP, IL12RB2, IL17RA, IL1RN, IL3RA, IL4R, ILK, ING3, INPP5A, INSIG1, INSIG2, INTS12, IRAK4, IRF2, IRF9, ISYNA1, ITGAM, ITGAX, ITGB1BP1, ITGB7, ITIH5, JAK1, JDP2, JOSD2, KAT2A, KBTBD2, KCNAB2, KCNE3, KCNK6, KCTD10, KCTD12, KCTD20, KCTD9, KDM3A, KIF16B, KIF22, KIF23, KLF2, KTI12, LARP7, LBH, LCN2, LENG1, LEO1, LGALS3, LGALS3BP, LILRA6, LIN37, LIPT2, LITAF, LMAN2, LMO2, LONRF1, LRATD2, LRP4, LRRC20, LRRC8C, LSG1, LTB4R, LYN, LYRM4, MAD2L1BP, MAP4K1, MAPKAPK2, MAVS, MBD2, MBTPS1, MED11, MED16, MED19, MED20, MED21, MED4, MEX3B, MFNG, MFSD1, MIB1, MICAL1, MIDN, MIS12, MLXIP, MMD, MND1, MPDU1, MRPL18, MRPL45, MRPL48, MSH6, MSL1, MSL2, MSRA, MSTO1, MTIF2, MTMR12, MTMR6, MTRF1L, MYCBP, MYD88, MYL10, MYO1G, MYO5A, NAB1, NAGLU, NAT9, NCAPD3, NCBP2, NCF1, NCF4, NECAP1, NEDD9, NET1, NEURL3, NFAM1, NFIL3, NFKBIL1, NFYC, NGLY1, NIN, NME3, NOSIP, NPTN, NR1H2, NRBF2, NUDT14, NUDT18, NUFIP2, OSM, OTUD6B, P2RX1, P2RY14, PADI4, PAF1, PALB2, PAN2, PAOX, PARP8, PCYOX1L, PCYT2, PDCD7, PDF, PECAM1, PEX12, PGAP2, PGD, PGF, PGLYRP1, PGLYRP2, PGS1, PHTF2, PIGF, PIK3C3, PIK3CG, PIK3R1, PIK3R5, PILRA, PIM2, PKN2, PLA2G12A, PLXND1, PMAIP1, PNPLA7, POP7, POR, PPM1B, PPM1D, PPM1M, PPP1R11, PPP1R12A, PPP3CA, PPWD1, PREX1, PRKAA1, PRKAG2, PRKCB, PRPF3, PRR14, PRR3, PRR5, PSMB10, PSTPIP1, PSTPIP2, PTPN22, PUS7L, PWWP2A, RAB24, RAB37, RAB4B, RABGEF1, RAD17, RAPGEF2, RAPSN, RASA1, RASA2, RASA3, RBM43, RBPMS2, RCHY1, REEP6, RETSAT, RFC1, RGP1, RGS1, RGS2, RHOB, RHOQ, RHOT2, RIN3, RIPK3, RMND5B, RNF111, RNF149, RNF167, RNF19B, RNF44, RNH1, ROGDI, RPS6KA5, RRAGC, RRAS, RRP36, RSPRY1, RUFY1, S100A9, SEC63, SERTAD1, SETD1B, SH2D5, SH3BP2, SIN3A, SIRAL2, SKAP2, SKIC2, SLC16A6, SLC19A2, SLC25A16, SLC2A1, SLC2A6, SLC30A6, SLC30A7, SLC33A1, SLC34A1, SLC35B3, SLC35C1, SLC35E2B, SLC39A1, SLC39A4, SLC43A2, SLC4A7, SLC66A3, SLC6A4, SLC7A11, SLPI, SMAP2, SMG7, SNAPIN, SNX14, SNX20, SOCS3, SPAST, SPECC1, SPG21, SPN, SPP1, SPRN, SPSB3, STAG3, STARD4, STING1, STK17B, SUCNR1, SUSD1, SYNJ1, TAF1C, TAF5, TBCE, TBXAS1, TCIRG1, TDP2, TESC, TESK1, TFB2M, TFRC, TGFBI, TGM2, TGOLN2, THOC5, THOC6, TIPARP, TJP3, TK2, TLE5, TM7SF2, TMEM120A, TMEM154, TMEM161B, TMEM170B, TMEM192, TMEM229B, TMEM40, TMEM71, TMPPE, TMUB2, TNFRSF13B, TNS4, TOE1, TOP3A, TOPORS, TOR1AIP1, TPPP3, TPR, TRAF3IP2, TRAF3IP3, TRAF7, TRAPPC10, TRAPPC2L, TREM1, TREML2, TRIM11, TRIM13, TRIM25, TRMT1, TSC2, TSC22D3, TTC7B, TTC9C, TWF1, UBXN1, UNC119, USP38, VAV3, VEGFB, VMA12, VPS4A, VPS53, VRK3, WDFY2, WDR24, WDR83, WHR1, XDH, XPC, XPNPEP3, YIPF2, YTHDC2, YTHDF3, ZBED4, ZBTB22, ZBTB9, ZC3H18, ZCCHC10, ZCCHC2, ZFP62, ZFYVE26, ZNHIT1, ZNRD2
Column: advancesADV2021004558-suppl6.xlsx-TB-13_cells-Supplemental_Table5_Down-regulated_genes_with_Bcl11a_PU_1_overlapping_peaks
Caption: Click here for additional data file

Genes (805): AAAS, ABCA13, ABCB9, ABCC4, ABHD11, ABR, ABTB1, ACAD11, ACIN1, ACOT13, ACOX1, ACTR6, ACY1, ADAM8, ADAM9, ADCY7, AFG2B, AGGF1, AGL, AGPAT2, AHRR, AIM2, AKNA, AKT1S1, ALG1, ALG6, ALKBH7, ALOX5, ANAPC10, ANKRD16, ANKRD49, ANTXR2, ANXA11, ANXA3, AP4S1, APPL2, APTX, ARFGAP1, ARHGAP25, ARL4A, ARL8B, ARPC1A, ARRB1, ARRB2, ARRDC2, ASB2, ASCC1, ATF6B, ATF7IP, ATG5, ATP10A, ATP2B1, ATP6V0B, ATP6V0D1, ATP6V1A, ATP6V1C1, AVIL, B3GALNT2, B3GNT8, BAMBI, BANK1, BATF, BCL7B, BFAR, BHLHE40, BID, BLCAP, BLTP3B, BMP2K, BNIP3L, BRD9, BRPF1, BSCL2, BTD, BTG1, BTNL9, CAP1, CAPN7, CARS2, CASP3, CASS4, CAST, CBL, CBLL1, CCDC163, CCDC32, CCDC59, CCDC86, CCDC88B, CCL3, CCNDBP1, CCNF, CCNJ, CCNL1, CD244, CD300LB, CD300LF, CD3G, CD68, CD72, CD74, CD9, CDK10, CDK8, CDYL, CELA1, CENATAC, CENPL, CENPP, CEP120, CEP43, CERK, CFP, CHN2, CHPT1, CHST12, CHSY1, CHTF18, CIRBP, CISD2, CISD3, CIZ1, CKAP2, CLEC5A, CLK4, CLN5, CLNK, CLYBL, CNOT7, CNPY4, CNR2, COL9A3, COMMD6, COMTD1, COQ7, CPAP, CPEB4, CPT1A, CPT1C, CRBN, CREBZF, CRELD2, CRIP1, CRYZL1, CSF1R, CSRNP1, CST3, CSTF2T, CTNNBL1, CTSW, CUL4A, CUTC, CXCR5, CXXC1, CYB561D2, CYB5R3, CYB5R4, CYP20A1, CYTH2, CYTH4, CYTIP, DBT, DCAF10, DCAF11, DCAF15, DCAF17, DCK, DDB2, DDX20, DDX28, DDX41, DENND4C, DGUOK, DHCR7, DHRS1, DHRS11, DHRS3, DHX16, DHX35, DHX36, DIPK1B, DNAJB4, DNAJC14, DNAJC24, DNAJC5, DNASE1L1, DOK1, DOK3, DPH3, DPP7, DPP9, DPY19L1, DSP, DTWD1, DTWD2, DUSP1, DUSP6, DYNC2I2, DYNLT2B, DYRK1A, DYRK3, EAPP, EBAG9, ECHDC1, EEA1, EEF2K, EGR1, EHBP1, EHBP1L1, EHD1, ELOF1, EME1, EML3, EPC2, ERCC3, ERGIC2, ESCO1, ESPL1, ESR1, ESYT2, EVI2A, EXOC7, F10, F13A1, FAM110A, FAM43A, FAM76B, FAR1, FBXL3, FBXO11, FBXO22, FBXO33, FBXW7, FGD2, FHIP2B, FHOD1, FKBP2, FKBPL, FLCN, FLT3LG, FNIP1, FNIP2, FOXRED1, FOXRED2, FRMD4A, FTSJ3, FUBP3, FUCA1, FURIN, FYB1, FYRD1, G2E3, GAS2L3, GBA1, GBE1, GCNT1, GDA, GDAP2, GDE1, GET3, GGH, GIMAP1, GIMAP5, GLT8D1, GMDS, GMIP, GNA15, GNGT2, GNS, GPD2, GPR160, GPR171, GPR34, GPS2, GPSM3, GRAMD1A, GRINA, GTF2A1, GTF2F2, H1-2, HAUS6, HAUS8, HAVCR2, HBS1L, HCK, HDC, HDDC2, HEXB, HGFAC, HIVEP1, HK3, HNRNPH3, HSD17B11, HSDL2, HSPA2, HVCN1, IDI1, IER3, IER5, IFI35, IFNAR2, IFT122, IFT20, IFT27, IKBIP, IL12RB2, IL17RA, IL1RN, IL3RA, IL4R, ILK, IMMT, IMPA1, ING3, INO80C, INPP5A, INSIG1, INSIG2, INTS12, INTS4, IRAK4, IRF2, IRF9, ISYNA1, ITGAM, ITGAX, ITGB1BP1, ITGB7, ITIH5, JAK1, JDP2, JOSD2, KAT2A, KAT5, KATNA1, KBTBD2, KCNAB2, KCNE3, KCNK6, KCTD10, KCTD12, KCTD20, KCTD9, KDM3A, KIF16B, KIF22, KIF23, KLF2, KPNA3, KTI12, LANCL2, LARP7, LBH, LCMT2, LCN2, LENG1, LEO1, LEPROT, LGALS3, LGALS3BP, LGALS8, LILRA6, LIN37, LIPT2, LITAF, LMAN2, LMO2, LONRF1, LPGAT1, LRATD2, LRP4, LRRC1, LRRC20, LRRC8C, LRRK1, LSG1, LTB4R, LTC4S, LYN, LYRM4, LYSMD3, LZTR1, MAD2L1BP, MAP4K1, MAPKAPK2, MAVS, MBD2, MBIP, MBTPS1, MCRS1, MED11, MED16, MED19, MED20, MED21, MED27, MED4, METTL14, MEX3B, MFN1, MFNG, MFSD1, MIB1, MICAL1, MIDN, MIS12, MLXIP, MMD, MND1, MOSPD1, MPDU1, MPHOSPH6, MRPL18, MRPL45, MRPL48, MRPS15, MRPS6, MSH6, MSL1, MSL2, MSRA, MST1, MSTO1, MTCH1, MTIF2, MTMR12, MTMR6, MTRF1L, MVD, MYCBP, MYD88, MYL10, MYO1G, MYO5A, NAB1, NAGLU, NAMPT, NAT9, NBN, NCAPD3, NCBP2, NCF1, NCF4, NDUFAF1, NDUFAF3, NECAP1, NEDD9, NET1, NEURL3, NFAM1, NFIL3, NFKBIL1, NFYC, NGLY1, NIN, NME3, NNT, NOL8, NOSIP, NPTN, NQO1, NR1H2, NRBF2, NRBP1, NRGN, NSMCE2, NUDT14, NUDT18, NUFIP2, NUP50, ORMDL1, OSM, OTUD6B, P2RX1, P2RY14, PADI4, PAF1, PALB2, PAN2, PAOX, PAPOLG, PARD6A, PARP10, PARP8, PAXIP1, PCGF1, PCM1, PCYOX1L, PCYT2, PDCD7, PDE12, PDF, PDHX, PDLIM2, PECAM1, PEX12, PEX3, PGAP2, PGD, PGF, PGLYRP1, PGLYRP2, PGM1, PGM2L1, PGM3, PGS1, PHKG2, PHTF2, PI4K2B, PIGF, PIGO, PIK3C3, PIK3CG, PIK3R1, PIK3R5, PILRA, PIM2, PKN2, PLA2G12A, PLD3, PLXND1, PMAIP1, PMM1, PMVK, PNN, PNPLA7, POLR3C, POP7, POR, PPCS, PPM1B, PPM1D, PPM1M, PPP1R11, PPP1R12A, PPP3CA, PPTC7, PPWD1, PREX1, PRKAA1, PRKAG2, PRKCB, PRPF3, PRR14, PRR3, PRR5, PSMB10, PSTPIP1, PSTPIP2, PTGES2, PTPN22, PUS7L, PWWP2A, RAB24, RAB28, RAB33B, RAB37, RAB4B, RABGEF1, RAD17, RAP2C, RAPGEF2, RAPSN, RASA1, RASA2, RASA3, RBBP8, RBL2, RBM15, RBM43, RBMS1, RBPMS2, RC3H1, RCHY1, REEP6, RETSAT, REV1, RFC1, RFC3, RFK, RGP1, RGS1, RGS2, RHOB, RHOQ, RHOT2, RIN3, RIPK1, RIPK3, RMND5B, RND3, RNF111, RNF149, RNF167, RNF170, RNF19B, RNF44, RNF6, RNH1, RNPC3, ROGDI, RPP21, RPS6KA5, RRAGA, RRAGC, RRAS, RRN3, RRP36, RSBN1, RSPRY1, RSRC2, RUFY1, S100A9, SAMD9L, SAT1, SCD, SCO2, SEC24D, SEC63, SERTAD1, SESN1, SETD1B, SH2D5, SH3BP2, SIN3A, SIRAL2, SIRT1, SIRT2, SKAP2, SKIC2, SLC16A6, SLC19A2, SLC25A16, SLC25A32, SLC2A1, SLC2A6, SLC30A6, SLC30A7, SLC33A1, SLC34A1, SLC35B3, SLC35C1, SLC35E2B, SLC39A1, SLC39A4, SLC43A2, SLC4A7, SLC66A3, SLC6A4, SLC75A1, SLC7A11, SLPI, SMAD2, SMAP2, SMG7, SNAPIN, SNX14, SNX20, SOCS3, SOCS6, SOS2, SPAST, SPECC1, SPG21, SPN, SPNS2, SPP1, SPRN, SPSB3, SQLE, STAG3, STARD4, STAT1, STIL, STING1, STK17B, SUCNR1, SURF1, SUSD1, SYNJ1, TAB3, TAF11, TAF12, TAF1C, TAF5, TAF7, TAP2, TARS3, TBC1D13, TBC1D2B, TBCE, TBXAS1, TCIRG1, TCP11L2, TDP2, TESC, TESK1, TESK2, TFB2M, TFRC, TGFBI, TGM2, TGOLN2, THOC5, THOC6, TIPARP, TJP3, TK2, TLE5, TM7SF2, TMEM101, TMEM11, TMEM120A, TMEM126A, TMEM128, TMEM154, TMEM161B, TMEM170B, TMEM192, TMEM229B, TMEM40, TMEM71, TMPPE, TMUB2, TNFRSF13B, TNS4, TOE1, TOP3A, TOPORS, TOR1A, TOR1AIP1, TPPP3, TPR, TRADD, TRAF3IP2, TRAF3IP3, TRAF7, TRAPPC10, TRAPPC2L, TREM1, TREML2, TRIM11, TRIM13, TRIM25, TRMT1, TRNAU1AP, TSC2, TSC22D3, TSLIG3A, TTC39B, TTC4, TTC7B, TTC9C, TUG1, TWF1, UBE2D1, UBE2T, UBXN1, UBXN8, UFC1, UFSP2, UNC119, USP38, UTP6, UXS1, UXT, VAV3, VEGFB, VMA12, VPS41, VPS4A, VPS53, VRK3, WDFY2, WDR24, WDR6, WDR83, WHR1, XDH, XPC, XPNPEP3, YAF2, YIPF2, YPEL5, YRDC, YTHDC2, YTHDF3, ZBED4, ZBTB22, ZBTB44, ZBTB6, ZBTB9, ZC3H18, ZCCHC10, ZCCHC2, ZDHHC4, ZFAND1, ZFP62, ZFYVE21, ZFYVE26, ZMYM1, ZNG1A, ZNHIT1, ZNRD2, ZSWIM7
Column: advancesADV2021004558-suppl5.xlsx-TB-13_cells-Supplemental_Table4_Down-regulated_genes_with_Bcl11a_DNA-binding_peaks
Caption: Click here for additional data file

Paper: PMC8941473
